Gene lists read by software from the paper's tables and supplementary files (Rummagene). Names were converted to human gene symbols, whatever the organism studied; row order is not kept.

Genes (1179): SPATA7 AUTS2 DCAF4 CASZ1 ANKRD11 SERINC1 RBPMS ANKRD37 LRRFIP2 MED17 DGKA SET AZI2 ABITRAM TCF7L2 CLNS1A ZNF75A COQ3 INTS8 MYL12A MTNAP1 ARSA IL17RE SPDL1 PACSIN2 DCTD RBIS HNRNPDL S100A13 SYNE2 PCED1A PDE4DIP RNPS1 SAMD4B PMM2 JMJD7-PLA2G4B TMEM87A IFI44L HERC2 TCF3 ANP32A RASSF7 DNAJC8 FAHD2A HLA-DPB1 SLK STK40 FAHD2B RPP40 GPCPD1 HDAC2 APMAP AGAP3 YPEL5 BLOC1S1 NOP16 IRAK1 MYBBP1A NELFCD PABPC1 BTBD3 DENND1A UAP1 RTN3 ZNRF1 TMEM161A DCLRE1C POLB PLSCR1 IDH3A MMAB BICD1 PIH1D1 POP4 RBM42 ACAA1 PECAM1 ASCC2 PML NIT2 CFL1 CYB5R2 TRMU TEX10 VTCN1 DPH5 MBNL2 PET100 RNH1 GABARAPL1 INO80C TBL1XR1 NSMCE4A CUTA OBSL1 HEXA ATP5F1B TRAF3IP3 GLA SSR1 FUNDC1 ATXN7L1 TYK2 SURF4 PON2 NAA60 SMIM7 CUL3 VRK3 COL12A1 PCNX2 TCEA1 PIR RPP30 SLC5A6 SLC35A3 PRRT1 KRI1 TMEM165 CANT1 RHOT2 GLIPR1 PTP4A2 CD151 NHSL1 SRSF4 ACSL4 RNF8 WRAP73 DDX5 CAPN15 COQ6 CLK1 TP53I13 PROM1 IGFBP3 CEP131 CINP FBRSL1 POLR1C PCMTD1 CFLAR EGLN1 TPX2 TPM1 SMUG1 ALG3 MCUR1 NBPF9 PDLIM7 LRRFIP1 KRABD5 RTKN GGA2 SLC27A5 SLC27A1 RGS14 TBC1D14 KAT8 TMEM219 TACC2 CERS5 CCNI USP54 TONSL CSDE1 NPIPA5 PAXIP1 FCGRT LRCH4 ARHGEF2 ZFYVE21 MR1 PCBP4 EMILIN1 MAGED2 B4GALT4 SEPTIN10 UQCRC2 CAP1 NUP98 SAA1 HNRNPC PDS5B TBC1D31 ZEB1 SGCE DEGS1 DNAJC9 TCF12 ALG8 DPY30 VPS35L MPC2 TSLIG1 POLR2H MTMR6 CDC42SE1 CUL7 SLC25A37 RNF13 HS1BP3 AGA KLHL7 RAB4B OGFOD1 SP100 POLL TIMM50 NMRK1 CCDC91 PRDX3 FADS2 FMNL1 RPUSD3 SPINDOC LRRC28 PHYKPL MRPL55 NOP14 NFYC FLNA YIPF3 WDR26 RHOBTB1 BAIAP2L2 EPHX1 RANBP3 NAPA CD81 USB1 MESD EXD3 PRKAG1 NPL SEC31A HERC4 ACP1 PNPO TAMM41 CCNY ELF4 SDHA ASAP1 TIMM9 EIF4A1 UBAC2 ADPGK SEC22C COG3 ABAT CERS4 AKNA MBD2 ARPC4 HEMK2 RPUSD1 TFAP2A MACROH2A1 HDAC3 MTCH2 FAM234A LZTR1 ERI3 NDRG2 SRSF1 COL1A1 GLUD1 CEBPZ SFRP1 GABARAP LPIN1 EHBP1 NISCH HLA-A PTS ST6GALNAC4 MIA3 RNF19A TPGS2 CD44 IKBKB MTSS2 CD99 TRPT1 RERE HSPA9 GET1 ANGEL2 ANXA6 STRIP1 EXO1 SORBS2 EFCAB14 MRPS5 CRYZL1 QTRT2 C14orf93 ANXA11 PRR14 IRF1 SEC63 PCNP YLPM1 FAM3A DAD1 SMAGP ZNF786 FLOT1 GUCY1A1 INO80E SPATS2 NOTCH3 MX1 ZNF253 PPP6C RAB11A CFAP68 PMP22 LRRC14 HBS1L ZBTB35 ZNF568 NTAQ1 NCOA6 SAA2 PKP4 TMED3 EFS VCF1 CTSH CELF1 CSNK2B GTF2H2 TAFAZZIN ZCCHC8 DDRGK1 MBIP KDSR HMGN3 EMC8 FOXK2 WDR89 RHOT1 MYO10 RAP1B NDE1 MCL1 ARMC8 FDPS ACP6 HAUS4 PARL PLK2 MAOB FNBP1 TMEM259 TOP1 TM7SF3 ACYP2 HM13 DNAJC19 KLHL24 SF1 ITGB1BP1 DCTN2 RAB1A CDKN1B GALNT11 GEMIN2 BCL6 IVD ELK1 NDUFB5 RAB34 ACTN1 RAB5C SUSD1 ZC3H14 LUC7L CIITA MRNIP SF3B3 NBPF12 DCAF8 BRI3 LILRB2 PHYH MANBAL ATXN2L SPTAN1 BCS1L PRKACA DNAAF2 EIF4G2 DUSP6 CYRIB DCAF10 MPZL1 C6orf89 ISCU ZNF761 ARNT LOXL2 AUH PARP6 METAP1 PPM1A NASP ATXN1 LETMD1 MYO19 ELF5 TCEA2 PLD1 CDC45 SPPL2A PHC2 MTDH RBM5 ZNF280D CARD19 TKFC ATOX1 NUDT5 PMPCB NIPA2 RAB10 CD164 RAD51B DNAJB2 AKIP1 ZFAND2B SMYD3 ERP29 DHRS4 PCGF3 PRKAR1B ARL9 ITPA PEAK1 SNRPA1 ENTPD7 NNT GORASP2 IDI1 SYNC ODF2L BCCIP BRD9 MRI1 RPL26L1 NAAA GLYATL2 GPAA1 DDX59 CBY1 MKI67 SLC35D2 TSPAN9 PPP1R12A ABCD4 KIF1B C17orf75 PHF1 APTX ZNF320 ARHGEF10L ANXA9 CDK5RAP1 ALKBH5 PSPH INF2 TRA2A WDR45 ZC3H7A DGLUCY UBE2F GPM6B GUCD1 BAG6 JMJD4 ST6GAL1 DLGAP5 ADNP MBNL1 PIGC C1RL PCGF5 REEP5 PCYT2 TBC1D1 CARHSP1 UCHL5 UTP4 SRSF7 FAS SLC35B3 CASK TYSND1 TNFRSF14 UBE2B SERPING1 CD34 PIKFYVE STING1 BMAL2 PARD3 TSPAN33 CCDC88C MLLT1 ZNG1F TMEM135 MTMR2 GPR132 MYO9B RNPEP N4BP2L1 TMX2 UBE2L3 RBM12B CDC42BPG MPHOSPH8 TYMP HP1BP3 UBA7 MTX1 CKLF DDX11 RMDN3 IRF9 RPL5 ARFGAP3 MAIP1 CKAP2 PSTK NUMB KIFC3 PHF20 BCAP29 ZNF544 ARFGEF1 PDCD7 CSNK2A1 YY1AP1 ARHGEF9 APAF1 RABEP1 LTA4H POLM PCCB ZNF385A ETFDH RNF138 REXO4 TM2D3 RAF1 ILF3 CCDC57 PPP1R9B METTL5 GOLM1 RTN4 ZNF567 CTSZ RFC1 DDB1 THBS3 PSMD6 NOL8 SIPA1L3 DHX32 PAXX MON1A TMEM147 ATE1 PCDH1 ARF5 TEDC1 THOC3 PAPOLA RPS6KB2 MPV17 FBLIM1 ANKLE2 RPS19BP1 CADPS2 MRPL2 UACA AUP1 TNS2 PCK2 KLHL12 NPAS2 UBE2C YBEY TAPBP RNF14 TMCC1 NFIB ARFGAP2 MORC2 CDV3 ARHGEF7 TLE1 PKN1 MYBL2 NCBP1 MGST3 PHF14 MCAT SMC5 CCDC92 DHRS4L2 HMGXB3 ATP6AP1 IQANK1 PHLDB1 PFDN5 ZNF302 COXFA4 PLXDC1 ALYREF SNRPD2 EIPR1 PTPN18 EWSR1 SPNS1 MDP1 NAT9 IFT52 R3HCC1 OXCT1 ZNF573 GPBP1L1 NT5C3B KANK1 OGFRL1 VEGFA PEPD GBP1 PDHA1 MFSD1 XPNPEP1 CARD8 RCC1L RAB18 FKRP TMEM132A SENP5 ZNF638 CUL4A ARL3 RPP14 SYDE1 NR2C2AP MRPL43 NF2 UQCC2 SETD3 UQCRB RPS3A DHRS7 TBC1D9B MRPS31 RETSAT TMEM131 PXN BUB3 CDK16 NTMT1 OSBP2 ANKRD13C WNK2 DAP3 ARRB2 RYK CHPF2 SLC3A2 ACP2 YBX1 PTTG1IP BBS2 SMYD2 GPR137 IRF7 C11orf58 CENPI ATP5ME BRD7 FAM53C FOLH1 ZMYND8 RXYLT1 IQCE CORO1A SUMO2 PLAGL1 KLHDC8B DAG1 PLEKHA6 UCHL3 SCPEP1 PARP12 CNIH1 ZFP41 RNF167 HCLS1 DOCK7 AMDHD2 PLEC SZT2 HORMAD1 OS9 PRMT1 PTK7 CRLF3 MAPK8 OSBPL2 GNAL AEBP2 RELB NARF EVL YWHAQ COQ9 SEC11A DDX1 CCT4 FRA10AC1 RHOA PPP1R16A UROD EIF2D METTL6 STPG1 NEDD9 TRMT1 CCDC47 SLC29A1 UBE2J2 ALDOA CLK4 CNNM2 ECSIT REXO2 TMPO TCF25 ASXL1 UNKL RBM38 KCNMA1 RELCH HMGCL ST7 PDE7A METTL3 CHTOP DNM1L ZNF875 HNRNPH1 TENT2 AVL9 ZNF701 HSF1 SH3KBP1 KDELR2 GTPBP8 RSPH9 FAM185A CREM ZNF618 POGLUT3 OBSCN PTBP2 MBOAT7 METTL8 SDHAF2 ARHGAP9 ZDHHC20 BPGM RUVBL1 ESAM SLC38A10 SSR2 CSF1 FLII PATJ CALM3 ALG13 CNDP2 NCSTN PWWP3A SEC16A MPRIP TPRG1L CLK2 APLP2 PICALM NME1-NME2 MXD3 CNOT4 REPS1 LHFPL2 DLAT SIRPA P4HB STOML2 HNRNPH3 PDE6D CC2D2A CEP170 MGST1 STX16 ZFAND1 FAAP20 HLA-E PHF3 APP KEAP1 ORC3 ATG5 CCNC PABPC4 SUPT16H VPS72 CMIP NIP7 LARP4 NOC4L FAM86B1 ATG16L2 SLC35G2 MFF CNOT10 SIKE1 ELOVL1 ZDHHC16 SUMF2 PSMD1 TMEM11 NONO PFDN6 STRBP C1orf54 PNKP CAPZB TMEM167A AFG3L2 TCTN3 BTN3A3 ANXA2 AIF1 FOXM1 EPN3 ELF1 COMMD7 BUD31 UBL7 NDEL1 IMMP1L SMARCD2 WBP1 CHEK2 PIEZO1 INIP LSM14B EI24 ZNF717 PSMC5 COL5A1 RWDD3 CHAF1A SETDB1 TP53BP2 TP53I3 AP4M1 CAST NUDT1 ASB13 AP1G2 URB2 SLC43A3 MTRR TMCO4 SMURF1 DNPEP PFKFB3 U2AF1L4 COA4 MTARC2 ABI2 COPB2 NEBL SBDS RAB6A CLK3 THOC5 DESI2 TSC2 EPC1 CIAO1 MARK2 LTBR ZNF138 ACSL3 LENG8 TUBB6 ATF7IP ZXDC TMEM175 SETD2 CD48 TCAIM NDRG1 NBN ZDHHC24 FKBP8 PPHLN1 GPX4 ZNF644 CALM1 ADRM1 CHD1L AZIN1 NQO2 LLGL1 ACTN4 CUX1 EPS15L1 SCRIB GALT PGLS RASIP1 CAMTA1 TIMM8B JPT2 ARHGEF1 NDUFB9 DLGAP4 NT5C NIBAN2 AP3S1 ATP5MJ NDRG3 RND3 TCEAL8 ZNF248 IL17RB CHD1 PFDN1 ZNF461 ACVRL1 S100A1 CENPS ILK IDE UBE2N BAIAP2 TRAPPC10 RBM15 AIG1 IDS ALG2 LAMTOR1 NUP153 H2AZ2 MARCHF2 LPCAT3 TOLLIP ARVCF DCTN1 MTMR14 ZNF195 LRRC8D ZNF136 FUBP3 CD99L2 NDUFV1 KMT2D AP2M1 SLC35F5 ELOVL5 ATP5F1C OSBP PCSK7 ALG5 NCOR1 PIN4 MTRES1 TRIM65 CRLS1 ENC1 COPE HNRNPA1 TOMM20 HLA-F UBE2Q2 NARS2 MCEE TAF1D RCE1 PAOX DPAGT1 INPP4A TTLL3 FASTK LSM4 TOP2B RBM3 GSK3B TRAM1 TTC3 RPS29 PPOX SH3TC1 APOL2 KIF13A USPL1 NUP85 SAFB2 PSMA3 ZNF714 PHACTR2 ADAM9 ZNF273 ERBB3 BRD8 NGLY1 ERRFI1 NPIPB5 TMEM230 AKR1E2 CDC25B ATP6V0D1 XNDC1N FBLN1 RALGPS1 RCOR3 GAK PPP1R7 RAB41 SCG5 ZNF680 MOK GTF2H3 CDC42EP1 TTC8 EN1 CHID1 SLTM RPS15A CALM2 IL17RC NFRKB UGP2 APLP1 EPN1 RAMAC GLE1 EEF1AKMT3 DHTKD1 SERP1 RNF213 RBCK1 TSN ST7L GTF2H2C ATAT1 AMOT ATP6V1D TIAL1 KLC1 KIAA1217 PLEKHB2 MAP3K4 PPP2R1B ANKHD1 GHRL LSM2 TOP6BL ZNHIT3 ATG12 PCBP2 FXYD3 RRAGD ITPR1 TMEM107 SPAG9 CAD CLTA HLA-B CLDND1 GMPR2 STAMBP DHPS EEF1A1 MCF2L ANP32E SNX13 CAPN10 PSIP1 RPS3 SYTL2 M6PR RNASET2 GLT8D1 LEPR PLOD1 PHLDB2 ASPH PCMTD2 ZNF681 RBFA PIGP BIN2 LGMN C1QTNF1 DIAPH2 ABHD11 ENTREP3 SNU13 GYG1 MROH1 WARS1 SRPRA SP110 POLR1H INSIG1 CD74 SLC44A2 CDC25A DDOST EXT2 TPM2 TANK ACSL1 PDZD2 PGF COMMD3 PTBP1 PTGR1 SLC39A11 HOMER3 VSIG10 FKBP4 TNC MVD MTERF4 WASHC2C COPS7B TRAP1 P4HA1 ZNF397 PTGES3L-AARSD1 MGAT1 SNX19 DERL2 GGA3 CPNE1 RHOBTB2 SUV39H2 RWDD4 UBXN1 RALY PLEKHS1 NABP1 CTSC IFRD1 UCP2 BRD1 GRN CDK4 NCDN GPS1 MVB12A EHBP1L1 CHAF1B CAMLG
Column: 41419_2021_3436_MOESM23_ESM.xlsx-Basal-Ensembl_gene_ID
Caption: of CE events in all four subtypes as compared to IR events. There are **2**  Data Set 2

Genes (1180): FAM185A PLXDC1 TMEM135 WDR89 PDE7A MR1 ATXN7L1 CORO1A PTTG1IP ZNF75A PLEKHB2 C6orf89 ABITRAM CHD1L SLC35D2 MRPL43 WDR26 PSIP1 PKP4 DAP3 NMRK1 NUP98 TIAL1 FOXM1 SERINC1 KLC1 COPB2 NOL8 METTL6 JPT2 TSC2 CSF1 KIFC3 CLK1 TMEM165 KAT8 VPS35L LZTR1 RPP30 MPZL1 DLGAP4 ANXA11 TMEM219 CDKN1B YY1AP1 RAB41 HAUS4 RBM15 TCEA1 ANGEL2 TM2D3 CDV3 RBM12B ARFGAP2 NOP16 DDB1 PDE4DIP KCNMA1 FAM3A AFG3L2 PECAM1 MYBBP1A ARNT UACA ALG13 PTBP1 DPH5 ZMYND8 ADAM9 NAPA MRPS31 BUB3 NDUFV1 NHSL1 ATP5ME EPN1 WARS1 BICD1 TPRG1L MCEE UQCC2 ALYREF SLC29A1 ATF7IP CCNY ZNF273 PET100 NCSTN NIBAN2 RHOBTB2 MRPS5 IDE NNT PABPC4 AIG1 SAA1 MAOB LTA4H CAP1 TOMM20 CARHSP1 GLIPR1 PARP6 ARHGAP9 CADPS2 ALDOA TBC1D31 CHEK2 C1orf54 ACYP2 VTCN1 SCRIB ASAP1 COPE LPIN1 FAM234A PCK2 GEMIN2 MTNAP1 ATP6V0D1 EN1 RMDN3 HEXA DNAJC19 CARD8 ZBTB35 DNAJC9 TEDC1 TNC CKLF RPL5 MORC2 TMEM147 PRKACA PDE6D SPATA7 PGF PNKP ACAA1 SLC35G2 ZNF644 UQCRB AP3S1 MTRES1 FADS2 MTCH2 TRMT1 METTL3 MAPK8 ZNF638 BRI3 LILRB2 PABPC1 RNH1 MFF ARHGEF9 DHRS4L2 POP4 GPS1 PON2 LRRC28 QTRT2 DCAF4 PFDN1 C1QTNF1 APOL2 HNRNPC TM7SF3 TAF1D ELF5 YPEL5 U2AF1L4 ATAT1 CDK5RAP1 SORBS2 SH3TC1 CERS5 NFIB PNPO TMEM132A COG3 ERI3 KLHDC8B OBSL1 NOC4L NOTCH3 BRD7 BORCS8-MEF2B UBA7 RAB6A FAHD2B HNRNPDL HS1BP3 UBE2J2 PSMD6 MYBL2 EHBP1L1 SPPL2A CAMLG RSPH9 BLOC1S1 UBE2F MBNL2 TNS2 PHYH LRRFIP2 PPM1A CALM1 TUBB6 PCMTD1 PCMTD2 EIF2D BRD1 MTSS2 PPOX ZNF786 CDC25B RCOR3 RAP1B LEPR ORC3 ZNF461 ZFYVE21 CAST PML GPR137 ARRB2 AKR1E2 CAPZB FAAP20 TMCC1 LENG8 CAD CNNM2 ZNF573 ANKRD13C CDK16 MGAT1 POGLUT3 AP2M1 CLK4 DPAGT1 CASK C17orf75 TCEA2 HORMAD1 RALGPS1 MTRR DHRS4 PCYT2 RAB34 BCL6 MRNIP FUNDC1 GLE1 TRPT1 RNF138 ARHGEF1 TMEM161A TMEM230 KLHL24 NASP SUPT16H ZDHHC16 PCBP4 PCDH1 PRKAG1 ANP32E RAB4B RASSF7 SMARCD2 M6PR ZNF136 ST7L MDP1 MTMR14 LGMN TMEM175 PPP1R9B SLC5A6 BAG6 AKIP1 MAGED2 SF1 PDLIM7 NT5C RAB5C KLHL7 WNK2 LTBR ZNF714 ARMC8 ZNG1F CBY1 IKBKB UBL7 EEF1AKMT3 MFSD1 ACSL3 PLSCR1 TRAF3IP3 PPHLN1 HDAC3 TMCO4 GLUD1 CFL1 HNRNPH1 RYK COL5A1 DHPS MON1A RTKN CHAF1B NPL NQO2 DDX11 CMIP DCLRE1C MBOAT7 ATP5F1C STING1 SOD2 RPP14 UCHL3 MCF2L CAMTA1 CDC45 PMP22 SERP1 TKFC OSBPL2 SRSF4 RNF8 TMEM131 TP53BP2 ITPR1 P4HA1 PPP1R16A HMGN3 BTN3A3 SENP5 TSPAN33 AP1G2 VRK3 NCBP1 ITPA FCGR2C CCNC SRSF7 ABCD4 TIMM50 YBEY PPP1R12A IVD CSNK2A1 PARP12 AP4M1 SSR2 NR2C2AP SAFB2 ZNF568 PFDN6 SLC35A3 MGST1 GORASP2 C1RL ABHD11 DDX59 PLEKHA6 STPG1 LOXL2 TCF3 GPAA1 ATP6V1D FASTK ARHGEF2 ANXA2 RTN3 SMIM7 ADNP AVL9 CTSH STX16 PROM1 ZNF544 TBC1D9B HBS1L ARSA RAB11A DPY30 RPUSD1 ELOVL5 IQCE ZNF681 FAM86B1 IDH3A PIEZO1 RXYLT1 PLD1 IFRD1 POLL EIPR1 RHOBTB1 RAB10 ELF1 ZDHHC24 PAPOLA APMAP IL17RE MTDH ZNF248 KMT2D FKBP4 RHOT1 UBAC2 TRIM65 TOP6BL APLP2 PSMD1 SIPA1L3 APLP1 HSPA9 MRI1 TANK NFRKB METAP1 CD48 ARL9 PMPCB MCL1 TENT2 AZI2 PSMA3 TSPAN9 SYTL2 CHPF2 RNPS1 CREM SMC5 COQ6 MPV17 BPGM POLB SPTAN1 EFS POLM TSLIG1 MGST3 SUMO2 CRLF3 IRAK1 ADRM1 TCF12 PFKFB3 RWDD4 SPATS2 DIAPH2 TRAM1 FAM53C UBE2B FLOT1 GSK3B SYNC CFLAR ELOVL1 TP53I3 ACTN1 RAB1A YLPM1 ACP1 SLC39A11 GABARAPL1 CALM2 CD34 PEAK1 ILK EGLN1 PIR KDSR MKI67 TSN TTLL3 MYO19 BCAP29 APAF1 CDC42SE1 CLNS1A PRMT1 COPS7B RELCH TRMU TMPO PTP4A2 AIF1 CANT1 LPCAT3 MYL12A RALY LAMTOR1 TIMM8B WASHC2C NCOR1 SLK CINP OS9 SNX13 LRCH4 FNBP1 HSF1 ATXN2L MESD SRPRA FXYD3 GPCPD1 NOP14 SIKE1 SET ARHGEF10L MBNL1 PXN ABI2 PEPD MVB12A TAPBP GNAL NCOA6 ANXA9 SEC11A FDPS SBDS MARK2 SUV39H2 ACP6 DAD1 RNPEP LRRFIP1 MBIP COA4 LHFPL2 PACSIN2 CIAO1 IL17RB B4GALT4 TMX2 ATP5MJ AZIN1 PCSK7 SP110 HLA-E DNAJC8 NAAA ACSL1 FBLN1 ZNF302 LARP4 DDX5 CFAP68 NDRG3 ST7 SH3KBP1 PRDX3 MMAB SLC27A1 EPHX1 PDZD2 TACC2 COL1A1 EMILIN1 KIF13A YBX1 TRAPPC10 DLGAP5 DGLUCY ZEB1 RANBP3 DNPEP RFC1 RABEP1 TNFRSF14 UCP2 H2AZ2 NISCH ZNF717 PDCD7 EIF4A1 DHX32 HM13 ATG12 USB1 EMC8 ANKRD37 DENND1A SZT2 DEGS1 UBE2C EPN3 ESAM SDHA CSNK2B TBL1XR1 IRF9 COMMD7 RBM42 CLK2 RCE1 UBXN1 ALKBH5 SFRP1 YIPF3 SGCE NTMT1 RND3 MLLT1 ERBB3 ASB13 PAXX TP53I13 EFCAB14 HNRNPA1 SEPTIN10 LRRC8D TAMM41 PHACTR2 CAPN10 MYO10 RPS6KB2 PCGF5 LUC7L NARS2 CUL3 ATG16L2 SEC63 KRI1 TMEM167A OGFRL1 COMMD3 NPAS2 ODF2L KANK1 BCS1L URB2 SYDE1 DUSP6 NEBL ENC1 CSDE1 RAB18 ASXL1 ACP2 ANKRD11 ILF3 ALG2 INPP4A DCTD TPX2 CDC25A BAIAP2L2 PIH1D1 EEF1A1 PLEKHS1 NARF AUH FAS RELB PSTK VEGFA INIP COL12A1 NBPF12 COXFA4 RBCK1 AEBP2 MTMR6 ZFAND1 ZNF320 SCG5 CPNE1 PHLDB1 MVD VCF1 CERS4 UBE2L3 ZFAND2B RNASET2 GRN PMM2 MOK MTMR2 GGA3 SERPING1 ARVCF AUP1 MYO9B CTSC RPS29 CD74 CEP131 FRA10AC1 UGP2 IL17RC NDRG2 HLA-B CNOT10 SMYD3 SNRPA1 HFE PFDN5 MPHOSPH8 DGKA PLK2 PCGF3 ANKLE2 PTGES3L-AARSD1 SNRPD2 THBS3 UCHL5 ARHGEF7 MIA3 IMMP1L GUCY1A1 HLA-DPB1 CUL7 TYK2 PRKAR1B HLA-F ASCC2 REEP5 RNF14 ATOX1 PSPH TRAP1 CC2D2A CD151 CNDP2 ARF5 USPL1 ANP32A PGLS GTF2H3 SP100 GPM6B RRAGD NONO ANXA6 UBE2N AKNA R3HCC1 ECSIT P4HB GLT8D1 TLE1 TPGS2 CHTOP ASPH MCUR1 TOP2B MCAT LSM14B PPP6C GET1 CEP170 EHBP1 MACROH2A1 NBN CYRIB ZNF385A SURF4 BMAL2 SMAGP FMNL1 MX1 UTP4 KDELR2 WDR45 CD99L2 MRPL55 RCC1L SPDL1 CAPN15 NCDN STOML2 MPRIP CELF1 BBS2 GYG1 CCDC92 CNIH1 INTS8 DCTN1 IQANK1 NCOR2 NDUFB9 PHF20 PPP1R7 BRD8 GOLM1 DDX1 PHC2 SEC31A PHF14 RNF213 RBPMS NUP153 OXCT1 UNKL C14orf93 STAMBP AMDHD2 APP RPL26L1 YWHAQ ZNRF1 GTPBP8 PAXIP1 REXO2 SF3B3 KEAP1 KIAA1217 RGS14 DOCK7 SETD2 RPS19BP1 GPX4 ARL3 DLAT CKAP2 MROH1 JMJD7-PLA2G4B ZCCHC8 NDEL1 EWSR1 TMEM107 CCT4 ERRFI1 PTK7 CDC42EP1 SPAG9 FAHD2A CDK4 NTAQ1 PLOD1 SEC16A HDAC2 SPNS1 NUMB RERE GALT SLC3A2 CLTA BTBD3 DNM1L RASIP1 TMEM259 BCCIP TPM2 POLR2J3 REXO4 FKBP8 NEDD9 FOXK2 LSM4 ELK1 DERL2 KIF1B NABP1 PCCB BAIAP2 AMOT UQCRC2 ZNF253 DCTN2 ELF4 RAMAC TPM1 BIN2 FKRP COQ9 SIRPA TMEM11 INO80C FUBP3 ENTREP3 MAIP1 CD164 MRPL2 COQ3 MXD3 ZDHHC20 IFT52 DCAF8 ETFDH PTGR1 POLR2H PARD3 PSMC5 SETD3 ADPGK UROD ABAT PKN1 ZNF567 NUDT1 SETDB1 N4BP2L1 PCBP2 NGLY1 RAD51B CHAF1A CCDC47 CRLS1 CENPS AGA SRSF1 EXD3 IDI1 ST6GALNAC4 EVL PCNP ZNF761 UBE2Q2 TOP1 IFI44L ZNF280D INF2 ATP6AP1 PTPN18 SLTM GUCD1 PHYKPL SNU13 MTX1 DDRGK1 PCNX2 RAF1 CUL4A SUMF2 HERC4 GLYATL2 SYNE2 USP54 TFAP2A NUP85 OGFOD1 ERP29 OSBP RBM5 LSM2 NME1-NME2 ZNF138 CEBPZ HP1BP3 PDHA1 NPIPA5 NAA60 POLR1H NFYC HOMER3 TYSND1 SEC22C CHID1 CARD19 GABARAP BUD31 NIPA2 ZC3H7A SLC27A5 FBRSL1 NELFCD IRF7 C11orf58 ZNF875 PIGP TONSL PDS5B ALG5 EXT2 GMPR2 MBD2 PPP2R1B RPUSD3 PIKFYVE MAP3K4 LRRC14 ZFP41 OSBP2 FBLIM1 RBM38 NDE1 CUX1 PATJ SAMD4B CCNI DCAF10 SLC35B3 ZNF680 CALM3 RETSAT CLDND1 INO80E DAG1 ZXDC GPR132 VPS72 ANKHD1 TIMM9 STRBP IGFBP3 POLR1C PRR14 KRABD5 EXO1 GHRL JMJD4 GGA2 FLNA GLA OBSCN PLEC TCF7L2 SDHAF2 NUDT5 HNRNPH3 INSIG1 CRYZL1 CD99 ZNF397 CYB5R2 TEX10 TMED3 ACSL4 CD81 DHRS7 ZNF195 CIITA HMGCL IRF1 PTBP2 REPS1 WBP1 GAK NF2 GTF2H2C TYMP WRAP73 RNF167 ACVRL1 CLK3 RBIS FLII LLGL1 NIT2 ST6GAL1 ATE1 HLA-A RHOA GPBP1L1 NDRG1 IDS GALNT11 DDOST SUSD1 NBPF9 DHTKD1 ZNF618 TCEAL8 SAA2 PHF3 SPINDOC THOC5 ENTPD7 DESI2 S100A1 GBP1 GTF2H2 FCGRT TTC3 CNOT4 MED17 PAOX ATG5 BRD9 APTX HMGXB3 NIP7 TRA2A CCDC57 AGAP3 ITGB1BP1 PCED1A TBC1D14 CD44 NAT9 TCTN3 CENPI ACTN4 ATP5F1B EPC1 SLC44A2 UAP1 ATXN1 CASZ1 XPNPEP1 RPS15A RPS3 S100A13 VSIG10 SLC43A3 PIN4 CDC42BPG NT5C3B MTERF4 ZNF701 TCF25 ARFGEF1 ALG8 SLC25A37 RWDD3 ALG3 FOLH1 SCPEP1 HERC2 RNF19A SLC35F5 RPP40 ARFGAP3 PHLDB2 ISCU PTS DNAJB2 RBM3 METTL5 TOLLIP TTC8 TMEM87A NDUFB5 KLHL12 TBC1D1 RTN4 ZC3H14 CCDC91 NSMCE4A CCDC88C RNF13 PIGC CUTA SSR1 STRIP1 TCAIM NPIPB5 SLC38A10 CHD1 LETMD1 MPC2 PLAGL1 EIF4G2 ARPC4 SNX19 EPS15L1 PARL SMYD2 AUTS2 MANBAL STK40 HEMK2 THOC3 PICALM RPS3A DNAAF2 METTL8 RHOT2 HCLS1 PHF1 SMUG1 ZNHIT3 EI24 RUVBL1 SMURF1 PRRT1 CTSZ RBFA
Column: 41419_2021_3436_MOESM23_ESM.xlsx-Basal-Gene
Caption: of CE events in all four subtypes as compared to IR events. There are **2**  Data Set 2

Genes (1624): EIF1 CIMAP1B LRMDA ZCCHC8 ANGPT2 SMYD3 GOLPH3L WDR45 TRMU ENKD1 SIGIRR SPTBN1 USPL1 NPLOC4 C1orf52 CD163L1 CACFD1 LYRM4 ASCC1 FRMD4B NARS1 SLC12A8 RBM38 ZFAND5 RPP30 CMTR1 IFT20 SUN1 PUM1 ACAA1 FGGY B3GALNT1 APAF1 ARMC1 NTMT1 PNKP TNC ZNF611 MFF APP BBS2 NDRG3 DNAJC19 DENND2D ZNF568 CPSF7 UCP2 CFL1 LZTR1 SRPK2 PRKD3 CCDC90B NDUFAF6 AIF1 FNIP1 LGALS8 IMMP1L WRAP73 REXO2 ABHD6 NCOA2 PREB ANXA6 SHKBP1 SPDEF ENAH HNRNPH3 NBEAL2 SAFB2 AFMID LRRC32 FLII RNF115 GULP1 EBF4 TPGS2 AK4 PPP2R1B PSMA1 HDHD5 TTC3 ICA1 LOXL2 USP54 FOXA1 ASB16 CYBB TMEM64 MYL6 RIN3 UBL7 HLA-DMB PRSS8 CD81 SLC38A2 TBC1D14 SIPA1 CDC42BPG ATP5MC1 NSMCE1 HDAC8 IRF1 SEC61A2 AOPEP KLC1 PRRT3 MTARC2 ANP32A HLA-F MRI1 CLN3 STARD5 PCK2 PCTP TCF12 MOB2 SRCIN1 FOXP3 CANT1 TRPS1 HAUS4 PHF20 ARHGAP4 PPP1R35 FTCDNL1 ACP2 NRP1 IRF3 FBXL6 AP1S2 PHYHD1 SLC35A1 WNK1 PHF12 TTLL3 ESCO1 MRPL43 ZFP30 FBRSL1 MKI67 CCDC160 PIP4K2C MCUR1 MRPS31 DTYMK BRD7 TRAF7 TPRA1 MRTFA THOC3 EFCAB14 DGUOK JPT1 SSBP3 RETREG3 MTDH FBLN1 STRN3 CIITA WDR74 LTBR METTL3 NPIPA1 LENG8 KIAA0586 EIF2D COPZ1 ACP6 GOLGB1 ZNF138 NELFCD ARMC8 LRIG1 CMTM3 PRXL2C RNF213 DNM1L LRRC23 HOXB3 FAM120B TTC31 MEST PRORP PLEKHA7 PXYLP1 CRAT XPNPEP1 ASH2L NEIL1 UBE2Q2 PPFIBP2 CDH11 PI4KB ST6GAL1 ALDH3B1 CORO1A NCOR2 MRPS18C GALNT7 DTNB DCN CENPE S100A4 PODN CEACAM5 FAXC ANKS3 CD74 OSBPL2 MCCC1 CUX1 TCF7L2 RO60 EXO1 OS9 HMGCL ST6GALNAC2 ACOT8 IFI16 HCLS1 THOC5 MIX23 FLNA EPS15L1 DCST1 HMGCS1 FAM3A CNOT4 CAST NTAQ1 CDIPT IFT140 MVB12A NAPA INTS9 FKBP8 UGP2 EML2 SRSF1 NEDD1 OSBPL9 SH3GLB2 MFAP5 IMMT FAAH2 PPOX CABIN1 RBM12B CHPF2 PSPH PLXDC1 RSU1 LSM14B STARD3NL PFKFB3 NOP14 TP53I3 TRMT1 KIAA0753 VPS72 GLOD4 GPR137 MRPS5 BCL6 EGLN1 PEX26 IDS PATJ ANKMY1 MTMR2 RBM47 KRABD5 SLC16A2 SAMD9L BICDL1 TM4SF1 ARAP3 CKLF ZNF28 PELO SHARPIN CRYZL1 HP1BP3 MFGE8 PLPP4 RBM3 RELB ANGEL2 U2AF1L4 MPND SPATS2L TNFSF12 PMPCA DCAF17 GLUD1 OPA1 CD99L2 GPCPD1 PEPD DOCK9 ACTN4 MARK2 NOP16 INO80C PARP8 UFC1 SFXN5 TBC1D1 SLC37A1 CTNND1 EMP1 DNPEP CNIH1 IKBKB NAGK P4HB PRKAG1 TRMO DHX35 PCBD1 SLC35A2 FDPS ATP2C2 TLE1 IDI1 VILL ARMCX5 RGS14 CCDC126 MAD1L1 NCDN TMEM25 NOTCH3 BCAP29 EMSY SUB1 TMEM116 NONO FBXO7 LDLRAD4 CCAR1 VPS35L ITGB4 ZNF644 PIKFYVE VRK3 CD164 CAPZB ZNF350 MAPK13 TTI2 ACER3 MITD1 M6PR TSTD1 ZFP64 AP2S1 ALDOA MAP4K3 TRIP4 MUCL1 ENC1 ORC3 GALE ADGRG1 CACNA1C PEX1 CHURC1-FNTB ARHGAP9 SLC37A2 ATP5MG DPCD MAP4K2 NADK TRIM16 CEMIP2 TLR4 PCNP DUSP6 ZNF528 PMM2 SUV39H2 ZNF561 SIKE1 TMEM68 MCF2L CDC45 ZDHHC24 MEIS1 PISD ZNF875 CCDC186 SLC3A2 CDK1 ACSL4 AMDHD2 TDP1 DHPS HEMK2 INIP GALT SSH1 ABHD14A-ACY1 CRIP2 RCN1 CDR2 ATXN2L CUL3 RASEF PPP6R3 ATP5MC2 RND3 USP25 PTK6 GBP3 CYB561A3 ABITRAM RPS3A HIF1A IDH2 COPE SH2D4A CHCHD5 SEZ6L2 SERINC1 AP2M1 EI24 PHLDB1 DENND2B CCDC142 PPP1R16A RRAGD CSTF2 PHF3 AP1G2 STRBP DCTN1 ARHGEF1 RAD51D TP53I13 NDRG2 ABHD11 CLK1 RAB1A BANP OXSM GPD1L PABPC1 ATG12 EIF4G2 TFAP2A CNTRL CERT1 ANKRD37 RBM5 TREM2 DHRS4 BUD31 RNF138 TRAM1 RUNX2 PLD3 TEDC1 LUC7L MTERF4 OGFOD1 MROH1 FLOT1 PSMD13 PHTF2 MKS1 TMEM259 CLK2 ORMDL2 TAF1D VMP1 POP4 RAB18 LGALS9 RAB11A CDCA3 ZNF544 ATP9B UBE2J2 EEIG1 GMIP HDAC3 SF1 PGAP3 NDUFA3 SRSF7 ELAVL1 PIK3IP1 EIF6 MTCH2 DPM2 RFXANK CAPRIN2 SURF4 SLC9A8 CCNDBP1 NFIA APH1A LTB4R ANXA11 ZNF678 ZFAND2B EMP2 MACROH2A1 TEX10 ZNF426 TUBA4A SMURF1 KLHDC3 MBNL1 TBC1D17 RDX ADAM8 LRRC28 PPP1R14B ZNF81 GLMP ANKRD11 AUH NSUN2 SNRPA1 MOSMO DENND4C PEX19 NDUFAF5 SERPING1 ADAT3 RCC1 MRPS25 AGA PIN4 SMIM29 RNF220 CTSH TAX1BP1 NIPAL2 GPS2 TWIST2 HYAL3 MBD2 DCXR ANAPC11 OAZ1 CD151 SLC67A2 TFDP1 DERL2 ACSF2 MTFR1 LMBR1L EPB41L3 ABCC10 HLA-DOA SLC24A1 COX17 PHKB LTAP1 ACP1 GRSF1 FAM53C TMEM134 ATL2 CALM3 CYB561 LSM1 PRUNE1 SERF2 TOP6BL RAMAC SLC35G2 HSPA9 CCNY COPB1 NAXD NQO1 CCDC25 MAP4K4 SLC5A6 AKR1E2 GSN PDP1 METTL13 CKAP2 RABL2A GALNT6 GABARAP RYK RNH1 PCGF5 TINAGL1 SLC35B3 EIF4A2 PPP6R2 MTRES1 CAPN13 FRYL CDC42BPB THBS3 BPTF C2 PLOD1 C15orf40 ATP6V0D1 PDHA1 CDC42SE1 ZNF33B SLC43A1 PIGN C11orf58 DEDD2 ARSD MCM9 CEP89 G6PC3 CCT5 MYCBP2 CLDND1 PIP4K2B MAN2C1 SETD2 ZNF83 ACSS2 CCDC57 CCNC MFSD6 NFE2L3 CUTA TRAF3IP3 METTL8 KMT2D TVP23C LCLAT1 SMIM7 ZSCAN32 OXR1 SYTL3 FANK1 MAGI1 CTBP1 TMEM260 MOB1A PDLIM7 EXOC1 GTPBP8 REXO4 SLC25A13 RPS2 KTN1 CFAP263 SEC31A MXRA7 SLC15A3 AKAP8L PRMT2 MFAP3 SF3A3 NUP42 MYDGF SPAG9 SERINC2 PLXND1 MTARC1 DCAF8 FAHD2A OPN3 MED15 HPS1 MSTO1 EPN1 ALG3 LTA4H KIAA1671 ESAM RBBP8 FAM111A EEF1AKMT3 TSLIG1 RDH11 ZNF136 FAAP20 GATA3 SCRIB NAGLU PLSCR1 LAMTOR1 SMARCD2 ZNF263 PEX11A INSIG1 RC3H2 RMDN1 P4HA2 BLTP1 TRAPPC3 SPNS1 PLAGL1 MTUS1 ATP5F1B ITPR1 SEC24C GGA2 ZKSCAN3 TRIT1 ZNF558 MXD3 ADRM1 TEX30 CPNE1 COQ4 SCYL3 UBE2H GGT5 PDZD11 OGDH CD300A MRPL55 SH3BP4 HIRIP3 CMIP IDH3A PLEKHA2 MMS19 RHOT1 FMNL3 BCL2L13 RPUSD3 COMMD3 HSF1 RAD51B GRB10 FCGRT GBP1 MPZL3 SH3D19 TRIP12 ZNF394 SLC44A2 ZNF821 SNX19 STK40 PDXDC1 TJP3 NUP58 TRPT1 UGCG PARP12 PHF14 UTP6 FCMR PLK3 BIRC2 KLHL2 DPP7 LARP4 FLOT2 DAZAP2 TLE2 DALRD3 AZGP1 AACS SEPTIN9 TRAP1 MGST3 NLN TPM1 TIMM8B GPBP1 PSMC5 FASTKD4 TAFAZZIN BOLA3 TRPM2 B4GALT1 TMEM11 APTX PPP2R5D RTN4 NT5C PLCB4 CARD19 ARHGEF7 N4BP1 WSB1 COL15A1 CHFR CLK4 NDUFA8 USP33 IL17RC MELK DHRS4L2 CALM2 TYMS SLC33A2 RPUSD1 SMC2 BSCL2 TMEM45B ZNF638 MAPK8 SUMF1 ZDHHC16 SLC6A6 HEMK1 GPR137B NFIB JOSD1 RAB10 LRRFIP2 ARHGAP17 SUMF2 SP2 GYG1 NUP155 NDUFB5 RALGPS2 MOSPD1 BRD8 MCL1 YIF1B TINF2 SCAMP3 PRSS23 GALK2 TBCD ABCE1 BUD23 ELF4 ZNF397 MPI AOC3 RCC1L TMX2 GART SIRAL2 GSK3B KLHL12 PPHLN1 GEMIN2 PSME3 CMC2 UBA7 PTPA DAP3 CDK5RAP1 BSPRY PTPMT1 BTN3A3 NFIC ATG5 PACSIN2 VCAN COMMD7 XRRA1 DHX32 TCEAL8 TSN RABGGTB CARD8 MAOB LRCH4 UCHL5 RAP1GAP CHAF1A RBBP6 GOLGA4 ZBTB24 ARMCX2 RNF149 BCAR3 KAT8 EHBP1 HLA-DQA1 ZBTB35 FADS2 CDH24 INO80E RAF1 PWWP3A ELOVL5 SLC33A1 GAPVD1 TXNDC11 VIPR1 FBH1 TMEM106B GUCD1 APLP2 RAB2A TSC2 PTS PXN TBC1D9B ZNF273 SYTL2 VAPB KDSR EDEM1 GAS7 ZBTB43 IFI44L NIP7 MRPS15 ACBD3 INPP5K ATP5PD TNS2 RABGEF1 SPAG1 GAK CCDC91 BECN1 SPINK8 LGMN CBX3 TARS2 ZNF714 DLAT TEX2 GLB1L CNDP2 TXNL4A WASHC2C CLDN12 ICMT HMGN3 METTL5 ZHX1 RNF14 RBCK1 TMEM185A CCP110 TUBB6 WDR27 ENY2 GFUS TSPAN15 MR1 CHD4 TMEM161A ZNF75A SLC35A3 HDAC2 YBX1 TM2D1 NMRK1 MRPS33 PRR13 ZC3H7A STT3A RANBP3 PODNL1 CSK ZNF219 AKIP1 JADE2 RALY DRAM2 ENTPD6 UBXN1 ZNF530 UBE2L6 CARD14 CRLS1 SYNRG HERC3 MAN2B1 IFT80 TPCN1 HLA-DRB1 TP53I11 LIMCH1 EPN3 DDX6 TOP1 ADAT1 GPBP1L1 MOK UBE2B PQBP1 AGAP3 NAA60 PVR SLFN5 ZNF687 CNNM2 NOL3 MTNAP1 NPIPA5 GTF2H2 EPC1 ADPGK KIF13A LILRB2 ENDOV IRAK1 TANK GPX4 DDR1 MED16 SACM1L KALRN EWSR1 HSPE1 LTBP2 IFT122 RABEP1 NDUFB9 BAZ2A PLOD2 COMMD4 BRI3 PPP3CA ACADM EMILIN1 PPP4R3B FRG1 COL12A1 CAV2 BCL2L12 RAD1 PRELID2 ERGIC3 LPIN1 OCIAD2 TBC1D5 MEGF6 MIA2 PFDN5 SEMA3C STRIP1 POLL PLXNC1 CYLD AKR1C2 ZEB2 IRF9 CTBS TRIM35 TRIM3 CEP250 NDEL1 TMC6 ZFAND6 TTI1 GHRL HMGXB3 HUWE1 TACC1 ZNF326 SUCLG2 DNAJB2 DDX1 PON2 OXCT1 BCS1L GSTZ1 CACNB3 VWF AGR2 YTHDC1 RTKN SAE1 SLC29A3 NAPEPLD PRRC2C FUBP3 ST3GAL3 SECISBP2L ELOC TRIM65 YTHDC2 PHF1 CCNI TMEM167A DHRS12 SLK PAXX GAS6 ATP5MJ UTP4 GATAD2A MPC2 MPV17 FAM13B TMX3 YAF2 ARFGAP1 PRPSAP2 ALOX12 PCNA PMVK TXNRD1 TTLL11 TMEM161B WDR41 TMEM45A FKBP11 MYB USP28 MMAB EEFSEC CIAO1 TAMM41 COPS7B MAPRE2 DLGAP5 TMED3 CCT4 YWHAQ POMZP3 ZNF680 PPA2 WDR19 DDX27 CFAP68 IQANK1 TSLIG3C RAP1B ERP27 SIK3 POLDIP3 TMEM175 HOXC6 MLEC AGAP1 INTS12 YIPF3 SIRT3 TUBD1 TYK2 HLA-DPB1 PKN1 NBPF26 PPM1A CCNK MBOAT7 GORASP2 HDAC10 ABHD8 NLRC5 RAB28 ARVCF FUNDC1 ALPK1 MAPK10 ZFYVE21 MARF1 KIAA1217 SETDB1 POLR2H TMEM59 GLE1 DENND5A PLEKHG2 FBRS EXOSC7 DPH7 PATL1 SAMD4B RBM6 PTGES3L-AARSD1 SMPDL3A MED17 RNASET2 GTPBP10 CYB5R2 ZNF786 LRRC27 NHSL1 GCN1 DHTKD1 MAPK3 ALG9 PIGP MAP4 NUMB MON1A HM13 TADA2A CD47 WIZ YIPF6 CPTP EFNA1 TBL1XR1 FASTK SRA1 GLT8D1 LYRM7 DNAAF2 TYMP JMJD4 USP21 MBIP CD55 IFRD1 GKAP1 ABTB1 PCGF6 ESYT2 KDM6A PRDM2 RABGAP1L RASSF7 SENP5 RALA NUP54 OSBPL8 GPS1 EMC8 FAM174B LAS1L GAS2L1 EXOC7 IMPDH1 UQCR11 RHOA SIDT1 PRRT1 SMUG1 QRICH1 HDDC2 FNIP2 MGLL COQ6 LSM4 ATOX1 HSD3B7 PIGG TMEM177 CAPN10 CCND3 SLC35E4 RECQL HEXA PTGR1 GTF2I MBNL2 RPS6KB2 BCAS4 RNPEP GTF2H3 ALYREF CCDC92 ENTPD7 MELTF OSBP2 RACK1 ARMC10 KLHDC8B HBS1L NCSTN NBN ZNF253 COL6A3 ELMO2 CRYL1 HNRNPD FLI1 ANO1 PIH1D1 TSSC4 LAMP1 KYNU NFE2L1 VPS37C CHCHD7 MIOS SWAP70 RIN2 NUP85 PKIB PPP1R13B CCM2 CEBPZ DOK2 PHLDB2 STX16 PPRC1 GET1 AFG3L2 EFS ACSL3 SLC9B2 CTDP1 PEX2 SDHAF2 HLA-E CALM1 PBX1 HSP90B1 RCOR3 ZC3H11A VSIG10 FOXRED1 TMEM147 CEP170 SLC75A1 SUMO2 MRNIP ENTREP3 CSF1 NOC4L KIN SYNE2 AP4M1 PTTG1IP NDRG1 NAP1L4 NPRL2 ZNF630 MTX2 MINDY1 NID1 DHX40 MAP3K4 RERE CD48 FNBP1 PTP4A2 INTS14 ACD KNOP1 SPINT2 CREM MBD1 DDX39B MCAT FARS2 REPS1 CUEDC1 SLC45A4 NIT2 SLC67A1 AXIN1 MTHFSD AKAP9 FRA10AC1 ARRB2 NOP53 PRR3 SLC9D1 TIMM50 SGMS1 OSBP NAAA IFI44 SETD5 C19orf12 HSD17B4 SULT1A1 HLA-DRB5 ACTR1A SLC15A4 POGLUT3 LRP5 CPSF1 NIBAN2 JMJD7-PLA2G4B RPP40 GATD1 HENMT1 RAPGEF1 CDC27 DCLRE1C KLHL20 SLC39A13 SRP72 COL5A1 GSR NUMA1 CLK3 ATP2B1 TATDN3 TRIM14 CD44 NBPF12 GNB1 TMCO4 DMXL1 NDST1 MATR3 HNRNPF FBXO32 PSMD6 TWNK CRTC2 NFRKB MIF4GD MLX ARID5B ANTKMT GANAB STN1 ELF1 POGK PPP1R2 MAP3K7 SDF2 DAZAP1 PRMT1 NDUFV1 AUTS2 SNRPN NUDT1 BMI1 PRRX1 LRRFIP1 FUZ SLC12A4 ITM2C SENP7 SLC2A10 MPZL1 SPRED2 TCF3 SCG5 ZNF701 CDK4 BMF MGAT1 MANBAL SLC2A9 MYLIP PARP6 PSMB3 LARP4B GTF2H2C VPS13D GLIPR1 ATP6V1D RTN3 BIN1 TLE5 SCRN2 SLC37A4 TAF1C TMEM14B METTL6 ERBB2 CALD1 ZNF431 TMC5 CLEC7A SYTL1 CTC1 ODF2 CASK CLBA1 RETSAT ZNF415 SRCAP CERS5 DPM1 ANKRD30B NAT10 ANAPC10 VPS13A WDR6 TMBIM4 RUBCN TONSL USP53 CYBC1 COQ9 CLCC1 TMEM53 RBM19 ENTR1 DHRS3 ENOSF1 HIRA RFC1 NCOR1 ITGB1BP1 CAMTA1 DDB1 PEA15 NR2C2AP ZSCAN25 COL16A1 CEP57 F3 DECR1 PPP5C MYO15B PIP4K2A CENPA DDRGK1 CENPS ANKRD30A TIMM9 EMC10 MPHOSPH6 TMEM135 CTDSP1 IL17RE CADPS2 UACA TNIK ANKRD13A DSTN CSDE1 ANKLE2 WASHC1 CARHSP1 FBXW11 GUF1 PGAP6 RWDD3 LYRM1 APMAP TSEN15 MPHOSPH9 GRK2 TM7SF3 PTPRM PDLIM3 WIPI1 MTMR6 ASCC2 CDPF1 KIF1C DPYD YBEY GGA3 NUBP2 ACSS1 RHOBTB1 MFSD1 DSE ARHGEF2 SNX16 RBM15 HLA-C PHYH PSPC1 UBAP2 VAV3 UBTF SARAF PIK3R1 CSAD RFFL QTRT2 NAP1L1 PEDS1 PLAT MRPL48 ABCD4 UBE2C SETD3 MTSS2 GINS3 STK16 HSCB STOML1 MGST1 MTURN GLIS2 ASPH CCNF TRA2A MLH3 TMEM150A TMEM220 AUP1 PGLS GUSB ADAM15 MYBBP1A UFD1 CCT7 PRPF40A PPP4C ZEB1 THAP6 POLB GOLIM4 MPST GPC2 FXYD3 MFN2 MZT2A DDX11 RASA4 PAK4 PALLD PTBP1 PRKACA PDCD7 GUK1 AAAS ARFGAP2 PDCD2 AKAP11 TESK2 ZNF525 AFTPH PML DPAGT1 SORBS2 SLTM MTMR14 PPP1R12A ANAPC15 ZNF717 RPL18A CASP7 PDZD2 IFFO2 MAP1S S100A14 PGF TMEM165 ZNF317 TGFBR1 ZNF618
Column: 41419_2021_3436_MOESM23_ESM.xlsx-HER2-Ensembl_gene_ID
Caption: of CE events in all four subtypes as compared to IR events. There are **2**  Data Set 2

Paper: PMC7876150 (part 3 of 4)
